Paper: PMC10576320
Gene lists read by software from the paper's tables and supplementary files (Rummagene). Names were converted to human gene symbols, whatever the organism studied; row order is not kept.

Column: 12967_2023_Article_4571.nxml--Name_Gene_ID
Caption: Twenty-nine variants were detected, as shown in Table **1**  SNPs identified in targeted genesIL-10IL-6IL-1βTNF-αCETPHMGCRTGFB1CRPFADS
Genes (6): CETP, CRP, HMGCR, IL10, IL6, TGFB1
